Gene lists read by software from the paper's tables and supplementary files (Rummagene). Names were converted to human gene symbols, whatever the organism studied; row order is not kept.

Genes (442): A2M ABCC1 ABCD1 ABO ACE2 ACKR5 ACOD1 ACSL1 ADA ADGRE1 ADORA2A ADORA3 AIRE AKAP13 ALOX12 ALPK1 AMBP ANGPTL2 APOA1 APOD ARHGAP35 ASIP ATP6AP2 BATF BCL10 BLVRA BPI BTK BTLA C3AR1 C5AR1 CAMK2A CAMP CARD9 CBR1 CCL1 CCL11 CCL17 CCL18 CCL2 CCL20 CCL22 CCL25 CCR2 CCR3 CCR4 CCR5 CCR7 CD14 CD19 CD2 CD200 CD209 CD247 CD27 CD274 CD28 CD36 CD3E CD4 CD40 CD40LG CD47 CD5 CD58 CD69 CD80 CD86 CD8A CDK11A CEBPD CELA1 CELF2 CETP CFB CHRM2 CHRNA7 CIITA CISH CLEC4E CLEC5A CLEC7A CLIC4 CMA1 CNOT4 CNP CNR1 CNR2 COL2A1 COMT CORT CR1 CR1L CR2 CREM CRH CRP CRTC1 CRTC2 CSF1 CSF2 CSF3 CSF3R CSH1 CTH CTSH CX3CL1 CXCL10 CXCL13 CXCL16 CXCL2 CXCL5 CXCR3 CXCR5 CYP17A1 CYP3A4 DBH DEFB103B DNASE1 DPP4 DPYSL2 DRD4 DUOX2 DUSP1 EDN3 ELANE ELF3 EOMES EPHX2 EPOR FAAH FCER2 FCGR2A FDFT1 FGL1 FLT3LG FOXL2 FOXO3B FOXP3 FPR1 FSHR GAB2 GABBR1 GAD1 GALP GDF15 GHRL GIP GLS GNA13 GNAI1 GNAI2 GNRH2 GNRHR GRIK2 GRIN2B GSN GSTM1 HAVCR1 HAVCR2 HBG2 HCAR2 HCRTR1 HLA-G HMGA1 HPSE HRH2 HRH3 HRH4 HSD11B1 HSPA1A HSPG2 ICOS IFIH1 IFNA1 IFNAR1 IFNB1 IFNG IFNGR1 IFNL1 IFNL2 IFNW1 IL10 IL10RA IL11 IL12A IL12B IL12RB2 IL13 IL13RA2 IL15 IL16 IL17F IL17RA IL17RD IL18 IL18BP IL18R1 IL1A IL1R1 IL1RN IL2 IL21 IL21R IL27 IL27RA IL3 IL32 IL33 IL33R IL4 IL4R IL5 IL6R IL7 IL9 IMMT INPP5D IRAK1 IRAK2 IRAK3 IRAK4 IRF1 IRF3 IRF4 IRF5 IRF7 IRF8 IRF9 ITGA2B ITGA6 ITGAL ITGAX ITGB2 ITGB3BP ITK JAK1 JAK3 KHSRP LBP LCK LEPR LGALS9 LHX3 LITAF LNPEP LRG1 LRP2 LRRK2 LTA LTBR LTF LYN MAF MALT1 MAP2K1 MAP2K4 MAP3K8 MAPK12 MAPKAPK2 MAS1 MAVS MB MED14 MED23 MGLL MIF MMP16 MOG MPO MST1R MTHFR MYD88 MYH6 MYLK NAB2 NCR3 NELFE NEUROD4 NFATC2 NFKB1 NFKBIA NFKBIB NFKBIZ NKAP NLRC4 NLRC5 NMU NOD1 NOD2 NPPB NPY NPY1R NRIP1 NRL NRTN NTN4 NTS OLR1 OPRL1 ORM1 OSM OTX2 P2RX7 P2RY11 P2RY12 PARG PARP2 PDCD1 PDCD1LG2 PDGFC PGF PI3 PIAS1 PIAS3 PIK3CD PLA2G6 PLG PNOC POU1F1 POU3F3 POU4F2 PPP3CB PRDM1 PROK1 PRPH2 PRSS8 PTAFR PTGER1 PTGER3 PTPN11 PTPN22 PTPRC PTX3 RAP1A RAPGEF3 REL RETN RFX4 RIGI RIPK2 RIPK4 RLN3 RPS6KA4 RPS6KA5 RRM1 RXRG RYR1 S100A10 SAA1 SALL3 SCGB1A1 SCN5A SELL SELPLG SEMA4A SERPINB1 SERPINC1 SERPINF2 SF3B3 SFTPA1 SFTPD SIGIRR SIK1 SIRPA SLC11A1 SLC6A2 SMARCA5 SMARCC1 SMPD2 SOAT1 SOCS2 SOCS3 SOCS5 SPI1 SPIB SPIC SST STAP2 STAT1 STAT2 STAT4 STAT6 STING1 STRA8 TACR3 TAPBP TBX21 TCF21 TCIRG1 TCL1A TFE3 THNSL2 TICAM1 TIPE2 TLR1 TLR2 TLR3 TLR4 TLR5 TLR6 TLR7 TLR8 TLR9 TMF1 TNFRSF11A TNFRSF13B TNFRSF13C TNFRSF14 TNFRSF18 TNFRSF1B TNFRSF4 TNFRSF8 TNFSF11 TNFSF13 TNFSF14 TNFSF18 TNFSF9 TPT1 TRAF3 TRAF6 TREM1 TREM2 TRH TRIM16 TRIM63 TRPA1 TRPM2 TRPV2 TRPV4 TSLP TYROBP UBE2M UCN USP8 VCAM1 VIP VSX2 WAS XDH ZBTB7B ZC3H12A
Column: 12864_2019_6265_MOESM15_ESM.xlsx-D_SNEA_for_tlr2_-_MM_vs_PBS-Gene_Set_Seed; 12864_2019_6265_MOESM15_ESM.xlsx-F_SNEA_compare_tlr2_-_vs_tlr2---Unnamed_0
Caption: in tlr2+/− and 67 pathways in tlr2−/− zebrafish responsive to Mm infection (Additional file **15**)  Additional file 15: Table S4. A-H Gene lists of GSEA and SNEA analysis

Genes (386): ABCC9 ABCD1 ACE ACKR5 ACOD1 ADCY6 ADGRE1 ADORA2A ADRB2 AGTRAP AKAP13 ALOX12 ALPK1 AMBP ANGPTL2 ANPEP AOC3 APCS AQP9 ARHGAP35 ASIP BANP BDKRB1 BDKRB2 BRCA2 C1QA C1QBP C5AR1 CAMP CBR1 CCKAR CCL11 CCL17 CCL18 CCL20 CCL21 CCL22 CCL25 CCL7 CCN5 CCR2 CCR3 CCR7 CD14 CD19 CD1D CD2 CD200 CD209 CD27 CD274 CD28 CD3E CD4 CD40LG CD46 CD69 CD80 CD86 CD8A CDC42 CDCA5 CDH3 CEBPD CEBPG CELA1 CLEC5A CLEC7A CNMD CORT CR1 CR1L CRCP CREM CRH CRP CSF1 CSF2 CSF3 CSF3R CSN1S1 CTLA4 CTSK CX3CL1 CXCL16 CXCL9 CXCR1 CYP17A1 DDX20 DEFA1 DEFB4A DNASE1 DNTT DPP4 DRD1 DRD3 DUSP1 DUSP2 DUSP4 ECE1 ELF1 ELF3 ENTPD1 EOMES EZR F2RL3 FCER2 FCGR1A FCGR2A FLT3LG FOXL2 FOXN1 FOXP3 FPR1 FSTL1 FTH1 G6PC1 GAB2 GATA5 GATA6 GDF9 GFER GHSR GIP GMFB GNRH2 GPBAR1 GSN GSTP1 HCRTR1 HDAC8 HLA-G HMGB1 HRH1 HRH4 HSD11B1 HSD11B2 HSPD1 ICAM1 ICAM3 ICOS ICOSLG IFIH1 IFITM1 IFNA1 IFNA2 IFNAR1 IFNB1 IFNG IFNGR1 IFNL1 IFNW1 IGF2 IGFBP3 IKBKB IL10 IL10RA IL11 IL12A IL12B IL12RB2 IL13 IL13RA2 IL15 IL17A IL17F IL17RA IL18 IL18BP IL1A IL1R1 IL1RN IL2 IL21 IL21R IL24 IL27 IL2RB IL32 IL33 IL33R IL4 IL4R IL5 IL6 IL7 INPP5D IRAK1 IRAK3 IRAK4 IRF1 IRF2 IRF3 IRF8 IRF9 ITGA2 ITGA2B ITGAL ITGAM ITGAX ITGB2 ITGB3BP ITGB6 JAK1 JAK3 KAT7 KCNN4 KISS1R KLF9 LBP LCK LCN2 LCOR LEPR LGALS3 LGALS7 LGALS9 LHX3 LITAF LNPEP LRP2 LTA LTF LY96 LYN MAK MAP2K4 MAP3K8 MAVS MBP MED14 MIF MLN MMP12 MMP3 MOG MOS MRC1 MST1 MST1R MTA3 MYD88 MYH10 NAMPT NELFE NFATC2 NFKB1 NFKBIA NFKBIB NFKBIZ NKAP NLRC4 NLRC5 NMS NOD1 NOD2 NOP14 NPY2R NR0B1 NR3C1 NR3C2 NR5A2 NUP210 OPRL1 ORM1 OSM P2RY12 P2RY2 P2RY6 PARG PDCD1 PDE4B PDGFC PDIA3 PGGT1B PIAS1 PIK3CD PLA2G6 PLAG1 PLG PNOC PODXL POU1F1 PRL PRSS8 PSG1 PTAFR PTGER3 PTGER4 PTGIR PTPN11 PTPRC PTX3 RAPGEF3 RAPGEF4 RBBP5 RELB RETN RIGI RIPK1 RIPK2 RPS6KA3 RPS6KA4 RPSA S100A12 S100A9 SAA1 SCGB1A1 SELL SELPLG SERPINA3 SERPINA4 SERPINB1 SERPINE1 SERPINF2 SETD1A SF3B3 SFTPA1 SFTPD SIRPA SLC12A1 SND1 SNX1 SOAT1 SOD3 SPI1 SPIB SPIC SQSTM1 SRXN1 ST14 STAT1 STAT2 STAT3 STAT5A STAT6 STING1 STX2 SYK TAB2 TBX19 TBX21 TBXA2R TCIRG1 TICAM1 TIPE2 TLR1 TLR2 TLR3 TLR4 TLR5 TLR6 TLR7 TLR9 TMF1 TNFRSF11A TNFRSF14 TNFRSF1B TNFRSF8 TNFRSF9 TNFSF11 TNFSF12 TNFSF13B TNFSF14 TNFSF18 TNFSF9 TRAF3 TRAF6 TREM1 TREM2 TRIM63 TRPA1 TRPM4 TRPV4 TSLP TXN2 TYROBP UBE2B UMOD UTS2 VAV1 VCAM1 VIP XPC ZBTB7B ZNF423
Column: 12864_2019_6265_MOESM15_ESM.xlsx-E_SNEA_for_tlr2--_MM_vs_PBS-Gene_Set_Seed
Caption: in tlr2+/− and 67 pathways in tlr2−/− zebrafish responsive to Mm infection (Additional file **15**)  Additional file 15: Table S4. A-H Gene lists of GSEA and SNEA analysis

Genes (537): ABHD5 ADCY9 ADGRE1 ADGRF5 ADRB1 AEBP1 AFP AGPAT2 AHSG AIM2 AIMP1 AKAP13 AKIRIN2 ALOX15 ALPI ANG ANXA4 APOC3 APOH APOM ARG2 ARTN ASAH2 ATF7 ATG9A AZU1 B3GAT1 BACH2 BCAM BCL10 BCL2L11 BCL6 BGN BMP15 BRD2 BTK C1QA C1QTNF6 C1QTNF9 C3AR1 C4A C5AR1 CALR CAMKK1 CAMP CANT1 CASP4 CASP8 CAVIN1 CBL CBS CCL11 CCL15 CCL17 CCL2 CCL21 CCL22 CCL3 CCL5 CCL7 CCL8 CCNB2 CCND1 CCNF CCNH CCNT1 CCR1 CCR9 CD101 CD14 CD163 CD180 CD200R1 CD209 CD28 CD300A CD300LB CD33 CD36 CD38 CD4 CD40 CD40LG CD47 CD48 CD6 CD70 CD72 CD74 CD80 CD83 CD8B CD93 CDC14B CDC20 CDC27 CDK7 CDKN1A CHCHD3 CHD8 CHEK2 CHIA CHUK CISH CLEC12A CLEC4C CLEC4E CLEC4G CLEC4M CLEC5A CLEC6A CMA1 CNR2 COMMD1 COPA CORT CR1 CR2 CRP CRTC3 CSF1 CSF2 CSF3R CSN2 CTDNEP1 CTLA4 CUEDC2 CX3CR1 CXCL1 CXCL2 CXCL5 CXCL6 CXCL9 CXCR3 CXCR6 CYP2E1 DAPK1 DDX60 DEFA3 DEFB103B DEFB104B DEFB4A DGKZ DHX58 DIRAS1 DMKN DNM1L DOK2 DOK3 DPYSL2 DUSP10 DUT E2F1 E2F2 E2F3 E2F4 E2F6 EFNB1 EFNB2 EGR3 EHMT2 EIF2AK1 EIF2AK2 EPHB1 EREG ESM1 EYA2 F10 F2RL2 F7 FADD FASLG FBLN5 FBXW11 FCAR FCER1G FCER2 FCGR1A FCGR2A FCGR3B FETUB FFAR2 FLNA FLT3LG FOXP3 FPR2 FUT8 FZR1 G6PD GLG1 GLRX GMFB GNLY GPBAR1 GPR68 GRIN2B GRK6 GZMA GZMK HABP2 HAMP HBG2 HES7 HEXIM1 HFE HLA-B HLA-C HLA-DQB1 HOXA4 HPGDS HSD11B1 HSP90B1 HSPA14 HSPE1 IFI16 IFIH1 IFIT1 IFIT2 IFNA1 IFNA2 IFNAR1 IFNAR2 IFNB1 IFNG IFNGR1 IFNL1 IFNL3 IFNW1 IKBKB IKBKG IL10 IL10RA IL12A IL15 IL17B IL17D IL17F IL17RD IL18BP IL19 IL1R1 IL2 IL21 IL25 IL26 IL27 IL27RA IL2RA IL2RG IL3 IL31 IL32 IL33 IL33R IL34 IL36A IL36B IL36G IL37 IL4 IL7 INPP5D IRAK1 IRAK3 IRAK4 IRF1 IRF2 IRF3 IRF4 IRF5 IRF7 IRF8 IRF9 ISG15 ITGA1 ITGAM ITGAX ITGB2 JAK1 JMJD6 KCNK10 KDM3A KDM4B KHSRP KIR2DL4 KLF9 KLK5 KRT7 LAG3 LAMP3 LAT LGALS2 LILRB2 LIN9 LIPG LITAF LOXL1 LPAR1 LPAR3 LSM14A LTA LTB LTB4R LTBR LTF LY96 LYN LYZ MAD2L1 MALT1 MAOB MAP2K4 MAP2K7 MAP3K14 MAPK13 MAPK8IP1 MAPKAPK2 MARCKS MASP1 MAVS MBL2 MC1R MCPH1 MEFV MERTK MFGE8 MIB2 MMP8 MOG MOGAT1 MOS MPL MRC1 MRE11 MT1F MVP MXI1 MYD88 MYH6 NBN NEU1 NFKB1 NFKBIA NKRF NLRC4 NLRC5 NLRP12 NLRP3 NLRX1 NNAT NOD1 NOD2 NOS2 NPHS2 NPM1 NQO1 NR4A3 NUCLEOLIN OLR1 OPTN ORAI1 OTOP1 P2RY6 PARD3 PCP4 PDCD1 PDCD1LG2 PDE4B PDE5A PDLIM2 PELI1 PELI3 PES1 PGF PGLYRP1 PI3 PIAS1 PIAS4 PIGA PIKFYVE PIP5K1A PLCB1 PML PNKD PNPT1 PPIA PPP3R2 PRKAA1 PRKAR2B PRKCD PRKCH PRKG1 PRKRA PRTN3 PSG1 PTGER1 PTGER3 PTPN11 PTPN22 PTPRC RAB5A RAB7B RAPGEF5 RASGRP3 RBM33 RBM4 REG4 REL RELA RELB RFX5 RGMA RGS1 RGS16 RIGI RIPK1 RIPK3 RIPK4 RNASE2 RNASEL RNF11 RNF135 RNF31 RPS3 RPS6KA4 RPS6KA5 S100A12 S100A8 S100A9 S1PR1 SAA1 SELPLG SEMA3E SEMA5A SERPINA1 SERPINB1 SERPING1 SF3B3 SFTPA1 SFTPD SH2D3A SH2D3C SIGIRR SIGLEC9 SLA SLC11A1 SLC25A4 SLC25A5 SLPI SMYD2 SOAT1 SOCS1 SOD3 SPI1 SPIB SPINT2 SPON2 STAT1 STAT2 STING1 STX1A STX2 SULF2 SULT1E1 SUV39H1 TAF2 TAPBP TBK1 TCN1 TFDP1 TFDP2 TICAM1 TICAM2 TIMP4 TIRAP TJP2 TKTL1 TLR1 TLR10 TLR2 TLR3 TLR4 TLR5 TLR6 TLR7 TLR8 TLR9 TMEM126A TNFRSF13B TNFRSF14 TNFRSF17 TNFRSF1A TNFRSF1B TNFRSF6B TNFSF10 TNFSF11 TNFSF13 TNFSF13B TNFSF14 TNFSF18 TNFSF9 TOLLIP TPSAB1 TRADD TRAF1 TRAF2 TRAF3 TRAF5 TRAF6 TRAF7 TREM1 TRIM22 TRIM38 TRIM56 TRIM59 TRIM63 TRIM8 TRIM9 TRPM2 TSC22D3 TSLP TTK TXN U2AF1 UMOD UNC93B1 URGCP USP15 USP18 VSIG4 WNT9B XDH ZBP1 ZBTB20 ZC3H12A ZMYND11 ZNF395
Column: 12864_2019_6265_MOESM15_ESM.xlsx-G_SNEA_for_GDS4781_hu_macrophag-Gene_Set_Seed
Caption: in tlr2+/− and 67 pathways in tlr2−/− zebrafish responsive to Mm infection (Additional file **15**)  Additional file 15: Table S4. A-H Gene lists of GSEA and SNEA analysis

Genes (48): BCL10 BTK C3AR1 CCL2 CD36 CD40 CD47 CLEC4E CMA1 CNR2 CR2 CXCL2 CXCL5 CXCR3 DEFB103B DPYSL2 GRIN2B HBG2 IFNAR1 IL17RD IL27RA IL3 IRF4 IRF5 IRF7 KHSRP LTBR MALT1 MAPKAPK2 MYH6 OLR1 PDCD1LG2 PGF PI3 PTGER1 PTPN22 REL RIPK4 RPS6KA5 SIGIRR SLC11A1 TAPBP TLR8 TNFRSF13B TNFSF13 TRPM2 XDH ZC3H12A
Column: 12864_2019_6265_MOESM15_ESM.xlsx-H_SNEA_compare_tlr2_-specfic_hu-Unnamed_0
Caption: in tlr2+/− and 67 pathways in tlr2−/− zebrafish responsive to Mm infection (Additional file **15**)  Additional file 15: Table S4. A-H Gene lists of GSEA and SNEA analysis

Paper: PMC6869251
